Gene lists read by software from the paper's tables and supplementary files (Rummagene). Names were converted to human gene symbols, whatever the organism studied; row order is not kept.

Genes (5): ARL17A CREB1 METTL21A NBPF10 SDF4
Column: tp2012119a.nxml--ILMN_Gene
Caption: over 50% of the variance in expression explained by the ANCOVA attributable to CNV. (**Table 1**)  Regression results (F-statistic P-values) for the component of case–control variance explained by CNV in the ANCOVAARL17P1FAM119ACREB1SDF4NBPF10

Paper: PMC3565761
